Paper: PMC12042445
Source: Rummagene, which extracts columns of genes from supplementary tables. Genes are given as human symbols even where the study used another organism, and not in the table's order.

Column: 12974_2025_3455_MOESM1_ESM.docx-1-Target
Genes (30): ABCB1, KEAP1, MMP12, PPARA, AR, MMP9, SLC7A11, ALOX5, MMP3, PPP1CA, NOS2, XDH, MME, CHEK1, RHOA, ACE, GSR, MMP2, PLG, GPX4, MAPK1, PTGS1, CXCL8, CA9, MMP13, CDC25A, BCL2L1, NR4A1, DAPK3, BCL2
